Paper: PMC2841545
Source: Rummagene, which extracts columns of genes from supplementary tables. Genes are given as human symbols even where the study used another organism, and not in the table's order.

Column: gzq003.nxml--Specificity_screen_SHC1_LYN
Caption: Following selection, polyclonal EL**I**  Summary of selections on 20 SH2 domain proteinsSH2 domainABL1FYNGRAP2/gadsLCKGRB2LYNNCK1PTPN11CSH2DIAVAV1Zap70SYKNPIK3RICRASA1CCRKSHC1BCAR3BTKABL2PLCG1CTotal
Genes (12): ABL1, ABL2, BCAR3, BTK, CRK, FYN, GRB2, LCK, LYN, NCK1, SHC1, VAV1
